Paper: PMC5105166 (part 1 of 2)
Gene lists read by software from the paper's tables and supplementary files (Rummagene). Names were converted to human gene symbols, whatever the organism studied; row order is not kept.

Column: ncomms13331-s3.xlsx-Sheet1-Unnamed_7
Caption: Supplementary Data 2Details of MEF2D fusion isoforms
Genes (6): BCL9 CSF1R DAZAP1 HNRNPUL1 MEF2D SS18

Column: ncomms13331-s5.xlsx-Sheet1-Supplementary_Data_4_Gene_expression_signature_of_MEF2D-rearranged_cases_stranded_data_only
Caption: Supplementary Data 4Gene expression signature of MEF2D-rearranged cases-stranded only
Genes (2087): AACS AADAT ABAT ABCA3 ABCA9 ABCD2 ABI2 ABI3 ABITRAM ABLIM1 ABTB1 ACBD3 ACKR3 ACOT12 ACP2 ACR ACSS1 ACSS2 ACTN1 ACTN4 ACTR3B ACVR1 ACVR2A ADAM23 ADAM8 ADAMTS6 ADAMTS7 ADARB1 ADCY2 ADCY7 ADCY8 ADD1 ADD2 ADGRE5 ADGRF1 ADGRG1 ADGRG6 ADK ADNP ADPRM ADRB2 ADSL ADSS1 AFAP1L2 AFF2 AGBL4 AGFG2 AGPAT1 AGPAT2 AGPAT3 AHCYL1 AHNAK AHNAK2 AHR AIF1L AIFM2 AIM2 AKAP9 AKNA AKR1C1 AKR1C3 AKR1E2 AKR7A3 AKR7L AKT1 ALAD ALDH18A1 ALDH1A1 ALDH3B1 ALG10B ALOX5 ALOX5AP ALPK3 ALS2CL AMELX AMIGO2 AMOTL2 AMPD3 AMY2A ANAPC1 ANG ANGPT1 ANKRD29 ANKRD30B ANKRD44 ANKRD52 ANKRD55 ANO2 ANO5 ANP32B ANTXR2 ANXA1 AOC2 AP1B1 AP3M2 AP4B1 APAF1 APOBEC3H APOL1 APOL2 APOL3 APOL4 ARAP2 AREG ARHGAP1 ARHGAP20 ARHGAP21 ARHGAP24 ARHGAP25 ARHGAP27 ARHGAP4 ARHGAP44 ARHGAP45 ARHGAP6 ARHGDIB ARHGEF1 ARHGEF17 ARHGEF25 ARHGEF3 ARHGEF9 ARID3B ARIH2 ARL6IP4 ARLN ARMC2 ARMC9 ARMH4 ARPC1B ARRB1 ARRB2 ARRDC1 ARSA ASB13 ASCL2 ASCL5 ASGR2 ASNS ASPNAT ASS1 ASTN1 ASXL1 ATF5 ATG16L2 ATIC ATP10A ATP10B ATP1A2 ATP1A3 ATP2B2 ATP6V1A ATP8B3 AURKC AZI2 B3GNT7 B4GALNT1 B4GALT7 BAALC BACC1 BACH2 BAIAP2L2 BANK1 BATF BCAS4 BCAT1 BCL11A BCL6B BCL9 BDH1 BDH2 BEND3 BEND4 BEST3 BEX3 BHLHA15 BHLHE40 BIK BIN1 BIN2 BIRC3 BLTP2 BLZF1 BMAL1 BMP2 BMP3 BMP8A BMPR1B BNC2 BNIPL BOC BORCS8 BRD10 BRF1 BROX BRPF1 BRSK1 BST2 BTBD1 BTBD3 BTBD6 BTD BTLA BTN3A1 BTN3A3 BZW1 C11orf21 C11orf68 C12orf42 C12orf76 C1QA C1QB C1QC C1QTNF1 C1orf115 C1orf162 C1orf198 C1orf21 C1orf56 C20orf144 C20orf202 C2CD4C C4B C4BPB C4orf46 C4orf51 C5orf58 C6orf120 C6orf58 C6orf62 C6orf89 C9orf72 C9orf85 CA13 CA6 CACHD1 CACNA1S CAD CADM4 CALCOCO2 CALHM6 CALM1 CALN1 CALU CAMK1 CAMK2D CAMKV CAMTA2 CAPS2 CARD16 CARD6 CASKIN1 CASP1 CASP10 CASP5 CASP8 CAST CAV1 CAVIN2 CAVIN4 CBFA2T2 CBLIF CBR3 CBS CC2D1B CCDC159 CCDC50 CCDC69 CCDC71 CCDC71L CCDC80 CCDC85C CCDC86 CCDC87 CCDC97 CCDC9B CCL17 CCL25 CCM2L CCN2 CCN3 CCNB1IP1 CCND2 CCNP CCPG1 CCR1 CCR2 CCR5 CCR6 CCRL2 CCS CCSER1 CCT8 CD109 CD163 CD164L2 CD1C CD1D CD2 CD27 CD300A CD320 CD33 CD34 CD46 CD53 CD68 CD69 CD86 CD99 CDC14B CDC37L1 CDC42EP3 CDC50A CDC50B CDH15 CDH23 CDK13 CDK8 CDKN2B CEACAM21 CEBPA CEBPD CELF2 CELF5 CELSR2 CEMIP2 CEPT1 CERKL CFAP20DC CFAP36 CFAP52 CFAP92 CFH CFLAR CFP CGNL1 CH25H CHAC1 CHAMP1 CHCHD3 CHD5 CHD8 CHKB CHMP4B CHMP6 CHRM3 CHRNA1 CHRNB1 CHST2 CHTOP CIMAP1B CISH CKLF CKM CLCC1 CLCN2 CLCN4 CLCNKA CLDND1 CLDND2 CLEC10A CLEC14A CLEC1B CLEC2B CLIC3 CLIP4 CLPTM1L CLU CLUH CLYBL CMBL CMC1 CMPK2 CMSS1 CMTM1 CMTM2 CMTM3 CMTM4 CMYA5 CNKSR2 CNN3 CNNM1 CNST CNTN2 COA7 COBL COL15A1 COL23A1 COL24A1 COL4A1 COL4A2 COL5A1 COPS7A CORO6 COX6C COXFA4L2 CPED1 CPNE2 CPPED1 CPT1B CPXM2 CR1 CR2 CRABP2 CRACDL CRADD CREB5 CREG2 CRHBP CRIP1 CRIP2 CRIP3 CRIPT CRLF2 CRLF3 CRYBG1 CRYBG3 CRYGS CSF1R CSF2RA CSGALNACT1 CSMD1 CSNK1E CSNK2A1 CSNK2A2 CST7 CSTPP1 CTBS CTCF CTDSP1 CTDSP2 CTDSPL CTHRC1 CTLA4 CTNNBL1 CTR9 CTRL CTSW CTTNBP2NL CTXN1 CUX1 CUX2 CWC27 CX3CR1 CXCL16 CXCL3 CXXC5 CXorf58 CYB561 CYB561D1 CYB5D1 CYB5R2 CYB5R3 CYBB CYBRD1 CYGB CYP20A1 CYP2C8 CYP7B1 CYRIA CYSLTR1 CYTIP CYTL1 CYYR1 DAB2 DAP3 DAPK1 DAPP1 DAZL DBI DBN1 DBNDD1 DCAF4 DCAF4L1 DCHS2 DCLK2 DCP1B DCTD DCTN3 DDIT4 DDIT4L DDO DDRGK1 DDT DDX19A DDX25 DDX41 DDX59 DDX60 DEFA1 DEFA1B DENND11 DENND3 DENND4C DESI2 DGKH DGKI DHCR24 DHRS3 DHRS9 DHRSX DHX30 DHX33 DIP2A DIPK1C DKK1 DLC1 DMAC2L DMXL2 DNAAF5 DNAH11 DNAJA1 DNAJB4 DNASE1L1 DNTT DOCK1 DOCK11 DOCK8 DOK7 DPEP2 DPP4 DPP6 DPYD DPYSL4 DQX1 DRC12 DRG2 DRP2 DSE DST DSTYK DTHD1 DTX3 DUOX2 DUOXA1 DUSP12 DUSP26 DUSP3 DYM DYNLT4 DYNLT5 DYRK3 ECM1 ECPAS EEF1AKMT2 EEPD1 EFCAB8 EFCC1 EFNA1 EFNB1 EFR3A EGF EGFL7 EHD3 EIF3C EIF4E EIF4EBP1 EIF4H EIPR1 ELF3 ELFN2 ELK3 ELK4 ELL2 ELMO1 ELMO3 ELOVL6 EMP1 ENPP2 EOMES EPB41L3 EPB41L4B EPB41L5 EPHA3 EPHA7 EPHB3 EPHB4 EPOR EPS15 EPS8 EPSTI1 EQTN ERBB4 ERCC5 ERGIC1 ERMN ERP29 ESRRG ETFA ETFB ETNK1 ETV2 ETV6 EVI2B EVL EXOC1 EXOSC3 EXOSC4 F12 F13A1 F2R F2RL1 F3 FABP5 FADS1 FAHD2B FAM107B FAM110A FAM114A1 FAM120A FAM120AOS FAM124B FAM149B1 FAM168A FAM171A2 FAM177B FAM219A FAM227A FAM3B FAM3C FAM50B FAM76A FAM78A FAR2 FAS FASLG FAT1 FBLN5 FBLN7 FBN3 FBXO25 FBXO31 FBXO34 FBXW7 FCGR1A FCGR2B FCRL6 FDX1 FERMT2 FGD2 FGD3 FGD6 FGF11 FGF16 FGF6 FGF9 FGFBP2 FGFR1OP2 FGFR4 FGL2 FHAD1 FHIP1B FHL1 FHOD3 FKBP10 FKBP15 FKBP5 FKBP9 FLG FLT4 FLVCR2 FMO3 FMOD FNBP1 FOXI1 FOXK2 FRMD3 FRMPD1 FSBP FSCN1 FST FSTL3 FTH1 FTO FUT7 FXYD6 FYN FZD6 FZD8 GABARAP GABRA2 GADD45A GALC GALNT3 GALNT4 GALT GAN GAREM1 GARIN5A GARS1 GAS1 GAS2L1 GASK1B GATAD1 GBE1 GBP1 GBP2 GBP4 GBP5 GBP7 GCA GCNT1 GCSH GDI1 GEMIN7 GFPT1 GGA1 GGT5 GIMAP1 GIMAP2 GIMAP4 GIMAP5 GIMAP6 GIMAP7 GIMAP8 GIN1 GIPC3 GIPR GIT1 GIT2 GLB1L3 GLDC GLE1 GLG1 GLIPR1 GLIPR1L1 GLIPR2 GLS GLT1D1 GM2A GMCL1 GMPPB GNA11 GNAI2 GNAQ GNAT1 GNB4 GNG10 GNG11 GNG12 GNG2 GNLY GNPTAB GOLGA8K GOLGA8N GOLGA8O GOLGA8S GPA33 GPCPD1 GPD2 GPER1 GPLD1 GPR137C GPR162 GPR171 GPR26 GPRIN3 GPS2 GPT2 GPX1 GRAMD1C GRAP GRAP2 GREB1 GREM1 GRID1 GRIN1 GRIP1 GRK5 GRXCR2 GSAP GSDMB GSDMD GSK3A GSN GSTA4 GTF2IRD1 GTF3C1 GTF3C3 GTPBP2 GTSF1 GUCY1A1 GUCY1B1 GXYLT1 GYG2 GZMB H1-0 H2AJ HACD1 HACD3 HACD4 HAPLN2 HARS2 HAVCR2 HCFC1R1 HCST HDAC1 HDAC10 HDAC11 HDAC9 HDGF HDGFL3 HDIP1 HECTD3 HELB HELZ2 HERC3 HERC6 HES1 HES2 HFE HGF HGFAC HHIPL1 HIP1 HIRA HKDC1 HMCES HMGCL HNMT HNRNPC HNRNPCL1 HNRNPR HORMAD2 HPCAL1 HPGD HPS5 HRH1 HS3ST1 HS3ST3A1 HS6ST2 HSD11B1 HSD11B1L HSD17B12 HSP90AA1 HSPA1A HSPA1L HSPA9 HSPB1 HSPB7 HTR1F HTR7 HTRA3 HUNK HYOU1 ICA1 ICAM5 ID2 ID4 IDH3B IDNK IER5L IFI16 IFI44 IFI44L IFIT1 IFIT2 IFIT3 IFITM1 IFITM2 IFITM3 IFNAR1 IFNK IFT74 IGF2BP2 IGFBP3 IGLL5 IGSF3 IKZF2 IL10RA IL10RB IL12A IL12RB1 IL13RA1 IL15 IL15RA IL16 IL17RC IL18R1 IL18RAP IL1B IL1R1 IL1RAP IL27RA IL2RA IL34 IL6R IL6ST IL7 ILF2 ILF3 INA ING4 INPP4B INSL6 INTS10 INTS3 IQGAP2 IRAG1 IRAG2 IRAK4 IRF3 IRF4 IRF7 IRF9 IRGM IRS1 ISG20 ISM2 ITFG2 ITGA11 ITGA2 ITGA2B ITGA6 ITGA9 ITGAL ITGB1 ITGB3 ITGB7 ITIH1 ITPR1 ITPRIPL2 JAG2 JAK2 JAML JDP2 JRKL KANK1 KATNAL2 KAZALD1 KBTBD8 KCNA5 KCNE3 KCNJ14 KCNJ2 KCNK17 KCNK3 KCNMA1 KCNN3 KCTD12 KCTD7 KDELR2 KDM1B KHDRBS1 KIAA0513 KIAA1958 KIF5A KIFBP KIFC2 KIR2DL4 KIR3DL1 KLC2 KLF3 KLF7 KLF9 KLHDC1 KLHDC8B KLHDC9 KLHL13 KLHL33 KLHL5 KLHL9 KLRB1 KLRD1 KLRF1 KLRF2 KLRK1 KPTN KRT19 KRT8 KSR1 KSR2 KTI12 KXD1 KYNU L3HYPDH LAIR1 LAMA3 LARP1B LARS2 LCLAT1 LCN10 LCN6 LCP2 LDB2 LDB3 LDLR LENG1 LEPROT LETM1 LGMN LGR6 LHFPL6 LHX3 LHX6 LIAT1 LILRA1 LILRA2 LILRB2 LIMD1 LIMK1 LIPC LIPI LITAF LMF2 LOXL4 LPAR6 LRPPRC LRRC10 LRRC20 LRRC57 LRRC8C LRRD1 LRTM2 LSM12 LSR LST1 LTB LTBP2 LTBR LXN LY6E LY75 LY96 LYL1 LYPLAL1 LYRM9 LYST MACROD1 MACROH2A2 MAF MAGI1 MAGI2 MAMDC4 MAML2 MAMLD1 MAMSTR MAN1A1 MANF MAP2 MAP2K1 MAP3K1 MAP3K6 MAP3K7CL MAP3K8 MAP3K9 MAP7 MAPK11 MAPK8IP2 MAPKAPK5 MAPRE1 MAPRE2 MARCHF1 MARF1 MARK4 MARS1 MAST1 MAST4 MCCC2 MCF2L MCF2L2 MCFD2 MCRIP2 MCTP1 MDFIC MDH2 MDM2 MED1 MED7 MEF2C MEGF6 MEGF9 MEIS1 MEP1B MEPCE MEST METTL18 METTL21C METTL2A MEX3A MEX3C MFN1 MFSD11 MFSD2A MFSD6L MGARP MGAT1 MGAT2 MGAT4A MGAT5B MGST3 MICU3 MIPEP MIXL1 MKNK1 MLC1 MLF2 MLKL MMAA MMRN1 MN1 MOB3B MOB3C MORC3 MOV10 MPC1 MPHOSPH8 MPP1 MPPE1 MPZL3 MRAP2 MRGBP MRI1 MROH6 MROH9 MRPL11 MRPL16 MRPL21 MRPS15 MRTFA MS4A1 MS4A14 MS4A2 MS4A4A MS4A6A MS4A7 MSN MSR1 MT1X MT2A MTARC2 MTCL1 MTCL2 MTHFD1L MTIF3 MTMR12 MTRF1L MTSS1 MTSS2 MTURN MTUS1 MVP MX1 MYH10 MYL12B MYL9 MYLK MYLK3 MYO1B MYO1F MYO5A MYO5C MYOF MYOM2 MYRIP N4BP2L2 N4BP3 NAA80 NAB1 NAB2 NABP1 NABP2 NACC2 NAGK NAIP NANS NAP1L2 NAPA NAPB NAPRT NARF NAT10 NAT16 NAV1 NAXE NBEA NBEAL2 NCF2 NCKAP5 NCOA7 NCR1 NDFIP2 NDUFA6 NDUFAF2 NDUFAF4 NECAB3 NECAP2 NECTIN1 NEDD9 NEGR1 NEK3 NEK6 NELFB NELFCD NEMP2 NET1 NETO1 NEU3 NEUROD2 NFATC1 NFE2 NFKBIZ NFX1 NFYC NGFR NHERF1 NHLRC1 NHSL1 NHSL2 NIBAN1 NIBAN2 NIPA1 NIPA2 NIPAL1 NIPSNAP1 NIPSNAP3A NIPSNAP3B NKG7 NLGN2 NLK NLRC5 NLRP3 NME1 NMNAT1 NOD1 NODAL NOL7 NOL8 NOLC1 NOMO1 NOS2 NOTUM NPAS1 NPDC1 NPHS1 NPIPA3 NPIPB6 NPR1 NPR2 NPTXR NQO2 NR2F6 NRBP2 NRG3 NRIP1 NRL NRN1 NRP1 NRXN3 NSD1 NTN3 NUAK2 NUCB1 NUCB2 NUDT2 NUGGC NUMBL NUP155 NWD2 NXPH3 NYNRIN OARD1 OAS1 OAS2 OAS3 OASL ODC1 OGG1 OLA1 OLFML2A OPHN1 OPN1SW OPTN OR2L13 OR2L2 OR7A5 ORC6 ORMDL2 OSBPL3 OSM OSR2 OSTF1 OVCH2 OVGP1 OXCT1 OXCT2 OXTR P2RY1 P2RY14 P3H4 PABIR1 PABIR3 PACSIN1 PACSIN2 PAH PAIP1 PALM PAPOLG PARD6B PARP12 PARP14 PARP4 PARP8 PARP9 PARVB PARVG PAWR PAXX PBX3 PCBP3 PCBP4 PCCB PCDH9 PCK2 PCLO PCSK4 PDCL PDE4A PDE4B PDE7B PDE9A PDGFRB PDIA5 PDIA6 PDK4 PDPN PDRG1 PDXK PEAK1 PEF1 PEG10 PELI3 PET100 PET117 PEX11A PEX16 PF4 PFAS PFDN4 PFKFB2 PFKFB4 PFKM PGM1 PHC3 PHLDB2 PHLPP1 PHPT1 PI16 PI4KB PID1 PIGV PIK3IP1 PIK3R5 PIM1 PINX1 PIP5K1A PITPNM2 PITPNM3 PKDREJ PKHD1 PKIA PLA2G10 PLA2G15 PLA2G1B PLAAT4 PLAC8 PLCD1 PLCE1 PLCH1 PLCH2 PLCL2 PLD3 PLD4 PLEKHA1 PLEKHA5 PLEKHO1 PLIN2 PLP1 PLPP1 PLPP2 PLPP3 PLPP6 PLSCR1 PLVAP PLXNA1 PLXNA4 PLXNB2 PLXND1 PMEPA1 PNCK PNMA2 PNPT1 PODXL POLD2 POLD4 POLR2B POLR2J2 POLR3G POLR3GL PON2 POTEF POTEI POU4F1 PPARGC1A PPBP PPFIA3 PPM1D PPM1F PPM1G PPM1H PPP1R12C PPP2R2B PPP2R2C PPP2R2D PPP3CA PPP3CB PPP6C PRCD PRDM1 PRDM8 PRDX4 PREX1 PRF1 PRKACB PRKAR2B PRKCB PRKCH PRKCZ PRKG2 PRKRA PRMT2 PRMT8 PROB1 PROM1 PRORP PROX1 PRPF19 PRPF4 PRR5L PRSS3 PRSS56 PRXL2B PSEN2 PSIP1 PSMA8 PSMB2 PSMC1 PSMD3 PSTPIP1 PSTPIP2 PTAR1 PTGDS PTGIR PTGR1 PTGS1 PTMA PTN PTPN12 PTPN13 PTPN14 PTPN18 PTPN22 PTPRC PTPRK PTPRO PTPRR PTPRU PTPRZ1 PURG PXN PYGL PYHIN1 PYROXD2 QKI QSOX2 R3HDM1 RAB13 RAB27B RAB35 RAB37 RAB39A RAB3D RAB3IP RAB44 RAB4B RABGAP1L RABGGTA RAC2 RAD21L1 RAE1 RAG1 RALB RALBP1 RANBP1 RANBP3L RAP1GDS1 RAPGEF2 RARG RARS2 RASA2 RASAL1 RASEF RASGRF1 RASGRP2 RASL12 RASSF8 RBFOX2 RBM15 RBM47 RBMS3 RBSN RCBTB2 RCC2 RCN3 RCOR1 RCOR2 RECK RECQL REEP2 REEP3 REEP4 RENBP RFC5 RGP1 RGS18 RGS22 RHOBTB1 RHOBTB2 RIGI RILPL1 RIMOC1 RIN2 RIOX2 RIPK1 RIPK3 RIPOR2 RIPPLY3 RMND5A RNASE6 RNASET2 RNF141 RNF149 RNF157 RNF20 RNF213 RNF4 RNF40 RNF41 RNH1 RNPC3 ROBO4 ROR1 RORA RP9 RPA2 RPP25L RPRD2 RPS6KA2 RPS6KA3 RPS6KC1 RRAGA RRAS2 RRBP1 RSRC1 RSRP1 RTL5 RTL6 RTP4 RUNDC1 RUNX1 RUNX2 RYK S100A1 S100A11 S100A13 S100A16 S100Z S1PR1 SALL2 SAMD7 SAMD9L SAMHD1 SARM1 SARS1 SAT1 SBF2 SCAMP2 SCAPER SCHIP1 SCN2A SCN3A SCN5A SCNN1A SCT SCYL3 SDCBP2 SDHA SDHAF2 SEC22A SECTM1 SELENOS SELL SELP SEMA3A SEMA6A SERP2 SERPINB1 SERPINB6 SERPINB9 SERPINI1 SESN1 SETBP1 SETDB1 SF3B2 SF3B4 SFMBT2 SFRP5 SGCE SGK1 SH2B1 SH2D1A SH2D1B SH2D3C SH2D4A SH3BP2 SH3BP5 SH3RF2 SH3TC1 SH3TC2 SHANK3 SHISA7 SHMT2 SIGIRR SIGLEC11 SIGLEC7 SINHCAF SIPA1L2 SIRPA SKAP2 SLA2 SLAIN1 SLC16A13 SLC16A8 SLC25A13 SLC25A30 SLC25A33 SLC25A41 SLC26A9 SLC27A2 SLC27A3 SLC28A1 SLC2A10 SLC2A11 SLC2A14 SLC2A5 SLC2A7 SLC30A3 SLC31A2 SLC35D2 SLC35D4 SLC35F2 SLC35F3 SLC36A2 SLC36A3 SLC39A14 SLC39A7 SLC39A8 SLC3A2 SLC41A1 SLC45A3 SLC4A4 SLC4A8 SLC51B SLC66A2 SLC66A3 SLC7A1 SLC7A3 SLC8B1 SLC9A9 SLCO2B1 SLFN12L SLX9 SMAD1 SMAGP SMAP1 SMAP2 SMARCA2 SMARCB1 SMARCC1 SMARCD1 SMG5 SMIM3 SMO SMOC1 SMPD1 SMS SNAI1 SNAP47 SNAPC3 SNTA1 SNTG2 SNX19 SNX5 SOCS1 SOCS2 SOCS3 SORBS2 SORL1 SOWAHD SOX11 SOX30 SOX5 SP110 SP140 SPA17 SPARC SPART SPATA13 SPATA6 SPATS2L SPDYE2B SPECC1 SPHK1 SPMAP2 SPOCK2 SPOP SPRED2 SPRYD3 SPTBN2 SPTLC1 SQOR SRGAP3 SRP14 SRSF7 SSH2 SSUH2 ST14 ST3GAL1 ST3GAL5 ST3GAL6 ST8SIA2 STAB1 STAP1 STARD3 STARD5 STARD8 STAT1 STAT2 STAT3 STAT4 STIM1 STIM2 STING1 STK32B STK39 STK40 STN1 STON2 STPG3 STX17 STX18 STX7 STXBP2 STXBP3 STYK1 STYXL2 SUN2 SURF1 SUSD3 SV2C SWAP70 SWT1 SYK SYNGR1 SYNM SYNPO2L SYT15 SYT5 SYTL2 SYTL3 SYVN1 TACC2 TADA3 TAFA1 TAFAZZIN TAGAP TAPBPL TARS2 TBC1D1 TBC1D13 TBC1D2 TBC1D24 TBC1D9 TBXAS1 TCEAL9 TCERG1L TCF12 TCF4 TCF7L2 TCIRG1 TCP10L TCP11L2 TDRD7 TEAD1 TEKT2 TENM2 TENM4 TEPSIN TET2 TEX11 TFB1M TFEC TFPI TGFBR1 TGFBR2 THAP3 THAP6 THBS1 THEMIS2 THSD7A TIAM2 TIE1 TIFA TIFAB TIMCC TIMD4 TIMM22 TIMM29 TIMM50 TIPE1 TIPE2 TK2 TLDC2 TLE6 TLN1 TLR1 TLR6 TLR7 TM4SF1 TM6SF1 TM7SF2 TMBIM1 TMCC3 TMEM100 TMEM106A TMEM117 TMEM132A TMEM132B TMEM132D TMEM140 TMEM141 TMEM144 TMEM151B TMEM154 TMEM156 TMEM168 TMEM183A TMEM184B TMEM200C TMEM201 TMEM217 TMEM231 TMEM236 TMEM273 TMEM41B TMEM60 TMEM65 TMEM71 TMEM80 TMEM9 TMEM91 TMOD2 TMOD3 TMPRSS9 TMT1A TMTC3 TMUB2 TNFRSF10A TNFRSF10B TNFRSF10D TNFRSF14 TNFRSF1A TNFRSF1B TNFSF10 TNFSF12 TNFSF13B TNFSF15 TNFSF4 TNFSF8 TOLLIP TOMM34 TOP1MT TOR1B TOR4A TP53BP1 TP53INP1 TP63 TPM2 TPO TPP2 TPPP TPRG1L TPST1 TPT1 TRAF3IP3 TRAM2 TRAPPC1 TRAPPC2L TRAT1 TREML1 TREML2 TRIM14 TRIM22 TRIOBP TRMO TRMT10B TRMT44 TRNAU1AP TRPM2 TSEN34 TSG101 TSPAN15 TSPAN6 TSPAN7 TSSC4 TTC14 TTC31 TTC34 TTLL1 TTYH2 TUBA3E TUBA4A TUBB2B TUBB4A TUBGCP4 TUT7 TWSG1 TXNDC12 TXNRD3 TYMP TYW2 U2AF1L4 UACA UBA7 UBE2G1 UBE2W UBE3A UBR2 UGT3A1 UGT8 UNC5C UNC5D UPF3A UPP1 URB2 USP10 USP13 USP18 USP19 USP32 USP39 USP49 USP53 USP6 USP7 UTP18 UTP4 UTRN UTS2B VAMP5 VANGL2 VASH2 VAV3 VCAM1 VCL VCP VDAC1 VEGFB VENTX VGF VKORC1 VMP1 VNN1 VPS26B VPS29 VRK3 VSIG4 VSIR VWA2 VWA5A VWA8 VWC2 WAPL WASHC4 WDFY2 WDR20 WDR43 WDR44 WDR45B WDR5B WDR86 WFS1 WNT16 WNT9A WTIP WWC3 WWOX XG XKR4 XPC XPOT XRCC5 XXYLT1 XYLT1 YARS1 YBX1 YBX3 YIPF4 YJU2B YPEL3 YTHDF1 YTHDF2 ZBED3 ZBED4 ZBED5 ZBP1 ZBTB16 ZBTB2 ZBTB25 ZBTB3 ZBTB35 ZBTB37 ZBTB38 ZBTB41 ZBTB45 ZC3H12D ZDHHC12 ZDHHC15 ZFAND5 ZFP30 ZFP36L1 ZFP62 ZFPM2 ZFYVE21 ZHX2 ZKSCAN7 ZMYM6 ZMYND15 ZNF114 ZNF184 ZNF20 ZNF219 ZNF300 ZNF302 ZNF311 ZNF319 ZNF33B ZNF346 ZNF35 ZNF366 ZNF37A ZNF382 ZNF391 ZNF397 ZNF408 ZNF438 ZNF449 ZNF461 ZNF474 ZNF524 ZNF57 ZNF592 ZNF593 ZNF629 ZNF721 ZNF724 ZNF778 ZNF784 ZNF79 ZNF860 ZNF875 ZNF92 ZNF99 ZNG1E ZNRF3 ZPBP ZSCAN23 ZSWIM8

Column: ncomms13331-s5.xlsx-Sheet1-Unnamed_1
Caption: Supplementary Data 4Gene expression signature of MEF2D-rearranged cases-stranded only
Genes (2103): AACS AADAT ABAT ABCA3 ABCA9 ABCD2 ABI2 ABI3 ABITRAM ABLIM1 ABTB1 ACBD3 ACBD6 ACKR3 ACOT12 ACP2 ACR ACSS1 ACSS2 ACTN1 ACTN4 ACTR3B ACVR1 ACVR2A ADAM23 ADAM8 ADAMTS6 ADAMTS7 ADARB1 ADCY2 ADCY7 ADCY8 ADD1 ADD2 ADGRF1 ADGRG1 ADGRG6 ADK ADNP ADPRM ADRB2 ADSL ADSS1 AFAP1L2 AFF2 AGBL4 AGFG2 AGPAT1 AGPAT2 AGPAT3 AHCYL1 AHNAK AHNAK2 AHR AIF1L AIFM2 AIM2 AKAP9 AKNA AKR1C1 AKR1C3 AKR1E2 AKR7A3 AKR7L AKT1 ALAD ALDH18A1 ALDH1A1 ALDH3B1 ALG10B ALOX5 ALOX5AP ALPK3 ALS2CL AMELX AMIGO2 AMOTL2 AMPD3 AMY2A ANAPC1 ANG ANGPT1 ANKRD29 ANKRD30B ANKRD34A ANKRD44 ANKRD52 ANKRD55 ANO2 ANO5 ANP32B ANTXR2 ANXA1 AOC2 AP1B1 AP3M2 AP4B1 APAF1 APOBEC3H APOL1 APOL2 APOL3 APOL4 ARAP2 AREG ARHGAP1 ARHGAP20 ARHGAP21 ARHGAP23 ARHGAP24 ARHGAP25 ARHGAP27 ARHGAP4 ARHGAP44 ARHGAP45 ARHGAP6 ARHGDIB ARHGEF1 ARHGEF17 ARHGEF25 ARHGEF3 ARHGEF9 ARID3B ARIH2 ARL6IP4 ARLN ARMC2 ARMC9 ARMH4 ARPC1B ARRB1 ARRB2 ARRDC1 ARSA ASB13 ASCL2 ASCL5 ASGR2 ASNS ASPNAT ASS1 ASTN1 ASXL1 ATF5 ATG16L2 ATIC ATP10A ATP10B ATP1A2 ATP1A3 ATP2B2 ATP6V1A ATP8B3 AURKC AZI2 B3GNT7 B4GALNT1 B4GALT7 BAALC BACC1 BACH2 BAIAP2L2 BANK1 BATF BCAS4 BCAT1 BCL11A BCL6B BCL9 BDH1 BDH2 BEND3 BEND4 BEST3 BEX3 BHLHA15 BHLHE40 BIK BIN1 BIN2 BIRC3 BLTP2 BLZF1 BMAL1 BMP2 BMP3 BMP8A BMPR1B BNC2 BNIPL BOC BORCS8 BRD10 BRF1 BROX BRPF1 BRSK1 BST2 BTBD1 BTBD3 BTBD6 BTD BTLA BTN3A1 BTN3A3 BZW1 C11orf21 C11orf68 C12orf42 C12orf76 C1QA C1QB C1QC C1QTNF1 C1orf115 C1orf162 C1orf198 C1orf21 C1orf56 C20orf144 C20orf202 C2CD4C C4B C4BPB C4orf46 C4orf51 C5orf58 C6orf120 C6orf58 C6orf62 C6orf89 C9orf72 C9orf85 CA13 CA6 CACHD1 CACNA1S CAD CADM4 CALCOCO2 CALHM6 CALM1 CALN1 CALU CAMK1 CAMK2D CAMKV CAMTA2 CAPS2 CARD16 CARD6 CASKIN1 CASP1 CASP10 CASP5 CASP8 CAST CAV1 CAVIN2 CAVIN4 CBFA2T2 CBR3 CBS CC2D1B CCDC159 CCDC50 CCDC69 CCDC71 CCDC71L CCDC80 CCDC85C CCDC86 CCDC87 CCDC97 CCDC9B CCL17 CCL25 CCM2L CCN2 CCNB1IP1 CCND2 CCNP CCPG1 CCR1 CCR2 CCR5 CCR6 CCRL2 CCS CCSER1 CCT8 CD109 CD163 CD164L2 CD1C CD1D CD2 CD27 CD300A CD320 CD33 CD34 CD46 CD53 CD68 CD69 CD86 CD99 CDC14B CDC37L1 CDC42EP3 CDC50A CDC50B CDH15 CDH23 CDK13 CDK8 CDKN2B CEACAM21 CEBPA CEBPD CELF2 CELF5 CELSR2 CEMIP2 CEPT1 CERKL CFAP20DC CFAP36 CFAP52 CFAP92 CFH CFLAR CFP CGNL1 CH25H CHAC1 CHAMP1 CHCHD3 CHD5 CHD8 CHKB CHMP4B CHMP6 CHRM3 CHRNA1 CHRNB1 CHST2 CHTOP CIMAP1B CISH CKLF CKM CLCC1 CLCN2 CLCN4 CLCNKA CLDND1 CLDND2 CLEC10A CLEC14A CLEC1B CLEC2B CLIC3 CLIP4 CLPTM1L CLU CLUH CLYBL CMBL CMC1 CMPK2 CMSS1 CMTM1 CMTM2 CMTM3 CMTM4 CMYA5 CNKSR2 CNN3 CNNM1 CNST CNTN2 COA7 COBL COL15A1 COL23A1 COL24A1 COL4A1 COL4A2 COL5A1 COPS7A CORO6 COX6C COXFA4L2 CPED1 CPNE2 CPPED1 CPT1B CPXM2 CR1 CR2 CRABP2 CRACDL CRADD CREB5 CREG2 CRHBP CRIP1 CRIP2 CRIP3 CRIPT CRLF2 CRLF3 CRYBG3 CRYGS CSF1R CSF2RA CSGALNACT1 CSMD1 CSNK1E CSNK2A1 CSNK2A2 CST7 CSTPP1 CTBS CTCF CTDSP1 CTDSP2 CTDSPL CTHRC1 CTLA4 CTNNBL1 CTR9 CTRL CTSW CTTNBP2NL CTXN1 CUX1 CUX2 CWC27 CX3CR1 CXCL16 CXCL3 CXXC5 CXorf58 CYB561 CYB561D1 CYB5D1 CYB5R2 CYB5R3 CYBB CYBRD1 CYFIP1 CYGB CYP20A1 CYP2C8 CYP7B1 CYRIA CYSLTR1 CYTIP CYTL1 CYYR1 DAB2 DAP3 DAPK1 DAPP1 DAZL DBI DBN1 DBNDD1 DCAF4 DCAF4L1 DCHS2 DCLK2 DCP1B DCTD DCTN3 DDIT4 DDIT4L DDO DDRGK1 DDT DDX19A DDX25 DDX41 DDX59 DDX60 DEFA1 DEFA1B DENND11 DENND3 DENND4C DESI2 DGKH DGKI DHCR24 DHRS3 DHRS9 DHRSX DHX30 DHX33 DIP2A DIPK1C DKK1 DLC1 DMAC2L DMXL2 DNAAF5 DNAH11 DNAJA1 DNAJB4 DNASE1L1 DNTT DOCK1 DOCK11 DOCK8 DOK7 DPEP2 DPP4 DPP6 DPYD DPYSL4 DQX1 DRC12 DRG2 DRP2 DSE DST DSTYK DTHD1 DTX3 DUOX2 DUOXA1 DUSP12 DUSP26 DUSP3 DYM DYNLT4 DYNLT5 DYRK3 ECM1 ECPAS EEF1AKMT2 EEPD1 EFCAB8 EFCC1 EFNA1 EFNB1 EFR3A EGF EGFL7 EHD3 EIF3C EIF4E EIF4EBP1 EIF4H EIPR1 ELF3 ELFN2 ELK3 ELK4 ELL2 ELMO1 ELMO3 ELOVL6 EMP1 ENPP2 EOMES EPB41L3 EPB41L4B EPB41L5 EPHA3 EPHA7 EPHB3 EPHB4 EPOP EPOR EPPK1 EPS15 EPS8 EPSTI1 EQTN ERBB4 ERCC5 ERGIC1 ERMN ERP29 ESRRG ETFA ETFB ETNK1 ETV2 ETV6 EVI2B EVL EXOC1 EXOSC3 EXOSC4 F12 F13A1 F2R F2RL1 F3 F8A2 FABP5 FADS1 FAHD2B FAM107B FAM110A FAM114A1 FAM120A FAM120AOS FAM124B FAM149B1 FAM168A FAM171A2 FAM177B FAM219A FAM227A FAM3B FAM3C FAM50B FAM76A FAM78A FAR2 FAS FASLG FAT1 FBLN5 FBLN7 FBN3 FBXO25 FBXO31 FBXO34 FBXW7 FCGR1A FCGR2B FCRL6 FDX1 FERMT2 FGD2 FGD3 FGD6 FGF11 FGF16 FGF6 FGF9 FGFBP2 FGFR1OP2 FGFR4 FGL2 FHAD1 FHIP1B FHL1 FHOD3 FKBP10 FKBP15 FKBP5 FKBP9 FLG FLT4 FLVCR2 FMO3 FMOD FNBP1 FOXI1 FOXK2 FRMD3 FRMPD1 FSBP FSCN1 FST FSTL3 FTH1 FTO FUT7 FXYD6 FYN FZD6 FZD8 GABARAP GABRA2 GADD45A GALC GALNT3 GALNT4 GALT GAN GAREM1 GARIN5A GAS1 GAS2L1 GASK1B GATAD1 GBE1 GBP1 GBP2 GBP4 GBP5 GBP7 GCA GCNT1 GCSH GDI1 GEMIN7 GFPT1 GGA1 GGT5 GIMAP1 GIMAP2 GIMAP4 GIMAP5 GIMAP6 GIMAP7 GIMAP8 GIN1 GIPC3 GIPR GIT1 GIT2 GLB1L3 GLDC GLE1 GLG1 GLIPR1 GLIPR1L1 GLIPR2 GLS GLT1D1 GM2A GMCL1 GMPPB GNA11 GNAI2 GNAQ GNAT1 GNB4 GNG10 GNG11 GNG12 GNG2 GNLY GNPTAB GOLGA8K GOLGA8N GOLGA8O GOLGA8S GPA33 GPCPD1 GPD2 GPER1 GPLD1 GPR137C GPR162 GPR171 GPR26 GPRIN3 GPS2 GPT2 GPX1 GRAMD1C GRAP GRAP2 GREB1 GREM1 GRID1 GRIN1 GRIP1 GRK5 GRXCR2 GSAP GSDMB GSDMD GSK3A GSN GSTA4 GTF2IRD1 GTF3C1 GTF3C3 GTPBP2 GTSF1 GUCY1A1 GUCY1B1 GXYLT1 GYG2 GZMB H1-0 H2AJ HACD1 HACD3 HACD4 HAPLN2 HARS2 HAVCR2 HCFC1R1 HCST HDAC1 HDAC10 HDAC11 HDAC9 HDGF HDGFL3 HDIP1 HECTD3 HELB HELZ2 HERC3 HERC6 HES1 HES2 HFE HGF HGFAC HGH1 HHIPL1 HIP1 HIRA HKDC1 HMCES HMGCL HNMT HNRNPC HNRNPCL1 HNRNPR HORMAD2 HPCAL1 HPGD HPS5 HRH1 HS3ST1 HS3ST3A1 HS6ST2 HSD11B1 HSD11B1L HSD17B12 HSP90AA1 HSPA1A HSPA1L HSPA9 HSPB1 HSPB7 HTR1F HTR7 HTRA3 HUNK HYOU1 ICA1 ICAM5 ID2 ID4 IDH3B IDNK IER5L IFI16 IFI44 IFI44L IFIT1 IFIT2 IFIT3 IFITM1 IFITM2 IFITM3 IFNAR1 IFNK IFT74 IGF2BP2 IGFBP3 IGLL5 IGSF3 IKZF2 IL10RA IL10RB IL12A IL12RB1 IL13RA1 IL15 IL15RA IL16 IL17RC IL18R1 IL18RAP IL1B IL1R1 IL1RAP IL27RA IL2RA IL34 IL6R IL6ST IL7 ILF2 ILF3 INA ING4 INPP4B INSL6 INTS10 INTS3 IQGAP2 IRAG1 IRAG2 IRAK4 IRF3 IRF4 IRF7 IRF9 IRGM IRS1 ISG20 ISM2 ITFG2 ITGA11 ITGA2 ITGA2B ITGA6 ITGA9 ITGAL ITGB1 ITGB3 ITGB7 ITIH1 ITPR1 ITPRIPL2 JAG2 JAK2 JAML JDP2 JRKL KANK1 KATNAL2 KAZALD1 KBTBD8 KCNA5 KCNE3 KCNJ14 KCNJ2 KCNK17 KCNK3 KCNMA1 KCNN3 KCTD12 KCTD7 KDELR2 KDM1B KHDRBS1 KIAA0513 KIAA1958 KIF5A KIFBP KIFC2 KIR2DL4 KIR3DL1 KLC2 KLF3 KLF7 KLF9 KLHDC1 KLHDC8B KLHDC9 KLHL13 KLHL33 KLHL5 KLHL9 KLRB1 KLRD1 KLRF1 KLRF2 KLRK1 KPTN KRT19 KRT8 KSR1 KSR2 KTI12 KXD1 KYNU L3HYPDH LAIR1 LAMA3 LARP1B LARS2 LCLAT1 LCN10 LCN6 LCP2 LDB2 LDB3 LDLR LENG1 LEPROT LETM1 LGMN LGR6 LHFPL6 LHX3 LHX6 LIAT1 LILRA1 LILRA2 LILRB2 LIMD1 LIMK1 LIPC LIPI LITAF LMF2 LOXL4 LPAR6 LRPPRC LRRC10 LRRC20 LRRC57 LRRC8C LRRD1 LRTM2 LSM12 LSR LST1 LTB LTBP2 LTBR LXN LY6E LY75 LY96 LYL1 LYPLAL1 LYRM9 LYST MACROD1 MACROH2A2 MAF MAGI1 MAGI2 MAMDC4 MAML2 MAMLD1 MAMSTR MAN1A1 MANF MAP2 MAP2K1 MAP3K1 MAP3K6 MAP3K7CL MAP3K8 MAP3K9 MAP7 MAPK11 MAPK8IP2 MAPKAPK5 MAPRE1 MAPRE2 MARF1 MARK4 MAST1 MAST4 MCCC2 MCF2L MCF2L2 MCFD2 MCRIP2 MCTP1 MDFIC MDH2 MDM2 MED1 MED7 MEF2C MEGF6 MEGF9 MEIS1 MEP1B MEPCE MEST METTL18 METTL21C METTL2A MEX3A MEX3C MFN1 MFSD11 MFSD2A MFSD6L MGARP MGAT1 MGAT2 MGAT4A MGAT5B MGST3 MICU3 MIPEP MIXL1 MKNK1 MLC1 MLF2 MLKL MMAA MMP28 MMRN1 MN1 MOB3B MOB3C MORC3 MOV10 MPC1 MPHOSPH8 MPP1 MPPE1 MPZL3 MRAP2 MRC1 MRGBP MRI1 MROH6 MROH9 MRPL11 MRPL16 MRPL21 MRPS15 MRTFA MS4A1 MS4A14 MS4A2 MS4A4A MS4A6A MS4A7 MSN MSR1 MT1X MT2A MTCL1 MTCL2 MTHFD1L MTIF3 MTMR12 MTRF1L MTSS1 MTSS2 MTURN MTUS1 MVP MX1 MYH10 MYL12B MYL9 MYLK MYLK3 MYO1B MYO1F MYO5A MYO5C MYOF MYOM2 MYRIP N4BP2L2 N4BP3 NAB1 NAB2 NABP1 NABP2 NACC2 NAGK NAIP NANS NAP1L2 NAPA NAPB NAPRT NARF NAT10 NAT16 NAV1 NAXE NBEA NBEAL2 NBPF10 NBPF11 NBPF15 NCF2 NCKAP5 NCOA7 NCR1 NDFIP2 NDUFA6 NDUFAF2 NDUFAF4 NECAB3 NECAP2 NECTIN1 NEDD9 NEGR1 NEK3 NEK6 NELFB NELFCD NEMP2 NET1 NETO1 NEU3 NEUROD2 NFATC1 NFE2 NFKBIZ NFX1 NFYC NGFR NHERF1 NHLRC1 NHSL1 NHSL2 NIBAN1 NIBAN2 NIPA1 NIPA2 NIPAL1 NIPSNAP1 NIPSNAP3A NIPSNAP3B NKG7 NLGN2 NLK NLRC5 NLRP3 NME1 NMNAT1 NOD1 NODAL NOL7 NOL8 NOLC1 NOMO1 NOMO2 NOS2 NOTUM NPAS1 NPDC1 NPHS1 NPIPA3 NPIPB6 NPR1 NPR2 NPTXR NQO2 NR2F6 NRBP2 NRG3 NRIP1 NRL NRN1 NRP1 NRXN3 NSD1 NTN3 NUAK2 NUCB1 NUCB2 NUDT2 NUGGC NUMBL NUP155 NWD2 NXPH3 NYNRIN OARD1 OAS1 OAS2 OAS3 OASL ODC1 OGG1 OLA1 OLFML2A OOSP1 OPHN1 OPN1SW OPTN OR2L13 OR2L2 OR2L8 OR7A5 ORC6 ORMDL2 OSBPL3 OSM OSR2 OSTF1 OVCH2 OVGP1 OXCT1 OXCT2 OXTR P2RY1 P2RY14 P3H4 PABIR1 PABIR3 PACSIN1 PACSIN2 PAGR1 PAH PAIP1 PALM PALM2AKAP2 PAPOLG PARD6B PARP12 PARP14 PARP4 PARP8 PARP9 PARVB PARVG PAWR PAXX PBX3 PCBP3 PCBP4 PCCB PCDH9 PCK2 PCLO PCSK4 PDCL PDE4A PDE4B PDE7B PDE9A PDGFRB PDIA5 PDIA6 PDK4 PDPN PDRG1 PDXK PEAK1 PEF1 PEG10 PELI3 PET100 PET117 PEX11A PEX16 PF4 PFAS PFDN4 PFKFB2 PFKFB4 PFKM PGM1 PHC3 PHLDB2 PHLPP1 PHPT1 PI16 PI4KB PID1 PIGV PIK3IP1 PIK3R5 PIK3R6 PIM1 PINX1 PIP5K1A PITPNM2 PITPNM3 PKDREJ PKHD1 PKIA PLA2G10 PLA2G15 PLA2G1B PLAAT4 PLAC8 PLCD1 PLCE1 PLCH1 PLCH2 PLCL2 PLD3 PLD4 PLEKHA1 PLEKHA5 PLEKHO1 PLIN2 PLP1 PLPP1 PLPP2 PLPP3 PLPP6 PLSCR1 PLVAP PLXNA1 PLXNA4 PLXNB2 PLXND1 PMEPA1 PNCK PNMA2 PNPT1 PODXL POLD2 POLD4 POLR2B POLR2J2 POLR3G POLR3GL PON2 POTEF POTEI POU4F1 PPARGC1A PPBP PPFIA3 PPIAL4A PPIAL4D PPM1D PPM1F PPM1G PPM1H PPP1R12C PPP2R2B PPP2R2C PPP2R2D PPP3CA PPP3CB PPP6C PRCD PRDM1 PRDM8 PRDX4 PREX1 PRF1 PRKACB PRKAR2B PRKCB PRKCH PRKCZ PRKG2 PRKRA PRMT2 PRMT8 PROB1 PROM1 PRORP PROX1 PRPF19 PRPF4 PRR33 PRR5L PRSS3 PRSS56 PRXL2B PSEN2 PSIP1 PSMA8 PSMB2 PSMC1 PSMD3 PSTPIP1 PSTPIP2 PTAR1 PTGDS PTGIR PTGR1 PTGS1 PTMA PTN PTPN12 PTPN13 PTPN14 PTPN18 PTPN22 PTPRC PTPRK PTPRO PTPRR PTPRU PTPRZ1 PURG PXN PYGL PYHIN1 PYROXD2 QKI QSOX2 R3HDM1 RAB13 RAB27B RAB35 RAB37 RAB39A RAB3D RAB3IP RAB44 RAB4B RABGAP1L RABGGTA RAC2 RAD21L1 RAE1 RAG1 RALB RALBP1 RANBP1 RANBP3L RAP1GDS1 RAPGEF2 RARG RARS2 RASA2 RASAL1 RASEF RASGRF1 RASGRP2 RASL10B RASL12 RASSF8 RBFOX2 RBM15 RBM15B RBM47 RBM8A RBMS3 RBSN RCBTB2 RCC1L RCC2 RCN3 RCOR1 RCOR2 RECK RECQL REEP2 REEP3 REEP4 RENBP RFC5 RGP1 RGS18 RGS22 RHOBTB1 RHOBTB2 RIGI RILPL1 RIMOC1 RIN2 RIOX2 RIPK1 RIPK3 RIPOR2 RIPPLY3 RMND5A RNASE6 RNASET2 RNF141 RNF149 RNF157 RNF20 RNF213 RNF4 RNF40 RNF41 RNH1 RNPC3 ROBO4 ROR1 RORA RP9 RPA2 RPP25L RPRD2 RPS6KA2 RPS6KA3 RPS6KC1 RRAGA RRAS2 RRBP1 RSRC1 RSRP1 RTL5 RTL6 RTP4 RUNDC1 RUNX1 RUNX2 RYK S100A1 S100A11 S100A13 S100A16 S100Z S1PR1 SALL2 SAMD7 SAMD9L SAMHD1 SARM1 SAT1 SBF2 SCAMP2 SCAPER SCHIP1 SCN2A SCN3A SCN5A SCNN1A SCT SCYL3 SDCBP2 SDHA SDHAF2 SEC22A SECTM1 SELENOS SELL SELP SEMA3A SEMA6A SERP2 SERPINB1 SERPINB6 SERPINB9 SERPINI1 SESN1 SETBP1 SETDB1 SF3B2 SF3B4 SFMBT2 SFRP5 SGCE SGK1 SH2B1 SH2D1A SH2D1B SH2D3C SH2D4A SH3BP2 SH3BP5 SH3RF2 SH3TC1 SH3TC2 SHANK3 SHISA7 SHMT2 SIGIRR SIGLEC11 SIGLEC7 SINHCAF SIPA1L2 SIRPA SKAP2 SLA2 SLAIN1 SLC16A13 SLC16A8 SLC25A13 SLC25A30 SLC25A33 SLC25A41 SLC26A9 SLC27A2 SLC27A3 SLC28A1 SLC2A10 SLC2A11 SLC2A14 SLC2A5 SLC2A7 SLC30A3 SLC31A2 SLC35D2 SLC35D4 SLC35F2 SLC35F3 SLC36A2 SLC36A3 SLC39A14 SLC39A7 SLC39A8 SLC3A2 SLC41A1 SLC45A3 SLC4A4 SLC4A8 SLC51B SLC66A2 SLC66A3 SLC7A1 SLC7A3 SLC8B1 SLC9A9 SLCO2B1 SLFN12L SLX9 SMAD1 SMAGP SMAP1 SMAP2 SMARCA2 SMARCB1 SMARCC1 SMARCD1 SMG5 SMIM3 SMO SMOC1 SMPD1 SMS SNAI1 SNAP47 SNAPC3 SNTA1 SNTG2 SNX19 SNX5 SOCS1 SOCS2 SOCS3 SOCS7 SORBS2 SORL1 SOWAHD SOX11 SOX30 SOX5 SP110 SP140 SPA17 SPARC SPART SPATA13 SPATA6 SPATS2L SPDYE2B SPECC1 SPHK1 SPMAP2 SPOCK2 SPOP SPRED2 SPRYD3 SPTBN2 SPTLC1 SQOR SRGAP3 SRP14 SRSF7 SSH2 SSUH2 ST14 ST3GAL1 ST3GAL5 ST3GAL6 ST8SIA2 STAB1 STAP1 STARD3 STARD5 STARD8 STAT1 STAT2 STAT3 STAT4 STIM1 STIM2 STING1 STK32B STK39 STK40 STN1 STON2 STPG3 STX17 STX18 STX7 STXBP2 STXBP3 STYK1 SUN2 SURF1 SUSD3 SV2C SWAP70 SWT1 SYK SYNGR1 SYNM SYNPO2L SYT15 SYT5 SYTL2 SYTL3 SYVN1 TACC2 TADA3 TAFA1 TAGAP TAPBPL TARS2 TBC1D1 TBC1D13 TBC1D2 TBC1D24 TBC1D3 TBC1D9 TBXAS1 TCEAL9 TCERG1L TCF12 TCF4 TCF7L2 TCIRG1 TCP10L TCP11L2 TDRD7 TEAD1 TEKT2 TENM2 TENM4 TEPSIN TET2 TEX11 TFB1M TFEC TFPI TGFBR1 TGFBR2 THAP3 THAP6 THBS1 THEMIS2 THSD7A TIAM2 TIE1 TIFA TIFAB TIMCC TIMD4 TIMM22 TIMM29 TIMM50 TIPE1 TIPE2 TK2 TLDC2 TLE6 TLN1 TLR1 TLR6 TLR7 TM4SF1 TM6SF1 TM7SF2 TMBIM1 TMCC3 TMEM100 TMEM106A TMEM117 TMEM132A TMEM132B TMEM132D TMEM140 TMEM141 TMEM144 TMEM151B TMEM154 TMEM156 TMEM168 TMEM183A TMEM184B TMEM200C TMEM201 TMEM217 TMEM231 TMEM236 TMEM273 TMEM41B TMEM60 TMEM65 TMEM71 TMEM80 TMEM9 TMEM91 TMOD2 TMOD3 TMPRSS9 TMT1A TMTC3 TMUB2 TNFRSF10A TNFRSF10B TNFRSF10D TNFRSF14 TNFRSF1A TNFRSF1B TNFSF10 TNFSF12 TNFSF13B TNFSF15 TNFSF4 TNFSF8 TOLLIP TOMM34 TOP1MT TOR1B TOR4A TP53BP1 TP53INP1 TP63 TPM2 TPO TPP2 TPPP TPRG1L TPST1 TPT1 TRAF3IP3 TRAM2 TRAPPC1 TRAPPC2L TRAT1 TREML1 TREML2 TRIM14 TRIM22 TRIOBP TRMO TRMT10B TRMT44 TRNAU1AP TRPM2 TSEN34 TSG101 TSPAN15 TSPAN6 TSPAN7 TSSC4 TTC14 TTC31 TTC34 TTLL1 TTYH2 TUBA3E TUBA4A TUBB2B TUBB4A TUBGCP4 TUT7 TWSG1 TXNDC12 TXNRD3 TYMP TYW2 U2AF1L4 UACA UBA7 UBE2G1 UBE2W UBE3A UBR2 UGT3A1 UGT8 UNC5C UNC5D UPF3A UPP1 URB2 USP10 USP13 USP18 USP19 USP32 USP39 USP49 USP53 USP6 USP7 UTP18 UTP4 UTRN UTS2B VAMP5 VANGL2 VASH2 VAV3 VCAM1 VCL VCP VDAC1 VEGFB VENTX VGF VKORC1 VMP1 VNN1 VPS26B VPS29 VRK3 VSIG4 VSIR VWA2 VWA5A VWA8 VWC2 WAPL WASHC4 WDFY2 WDR20 WDR43 WDR44 WDR45B WDR5B WDR86 WFS1 WNT16 WNT9A WTIP WWC3 WWOX XG XKR4 XPC XPOT XRCC5 XXYLT1 XYLT1 YARS1 YBX1 YBX3 YIPF4 YJU2B YPEL3 YTHDF1 YTHDF2 ZBED3 ZBED4 ZBED5 ZBP1 ZBTB16 ZBTB2 ZBTB25 ZBTB3 ZBTB35 ZBTB37 ZBTB38 ZBTB41 ZBTB45 ZC3H12D ZDHHC12 ZDHHC15 ZFAND5 ZFP30 ZFP36L1 ZFP62 ZFPM2 ZFYVE21 ZHX2 ZKSCAN7 ZMYM6 ZMYND15 ZNF114 ZNF184 ZNF20 ZNF219 ZNF300 ZNF302 ZNF311 ZNF319 ZNF33B ZNF346 ZNF35 ZNF366 ZNF37A ZNF382 ZNF391 ZNF397 ZNF408 ZNF438 ZNF449 ZNF461 ZNF474 ZNF524 ZNF57 ZNF592 ZNF593 ZNF629 ZNF721 ZNF724 ZNF778 ZNF784 ZNF79 ZNF860 ZNF875 ZNF92 ZNF99 ZNG1E ZNRF3 ZPBP ZSCAN23 ZSWIM8
